Source: Rummagene, which extracts columns of genes from supplementary tables. Genes are given as human symbols even where the study used another organism, and not in the table's order.

Genes (63): ADA AXIN1 CCL11 CCL13 CCL19 CCL2 CCL20 CCL23 CCL25 CCL28 CCL3 CCL4 CCL7 CCL8 CD244 CD274 CD40 CD5 CD6 CD8A CDCP1 CSF1 CST5 CX3CL1 CXCL1 CXCL10 CXCL11 CXCL5 CXCL6 CXCL8 CXCL9 DNER FGF19 GDNF HGF IL10 IL10RA IL10RB IL12B IL17A IL17C IL18 IL6 IL7 KITLG LIFR LTA MMP10 NTF3 OSM S100A12 SIRT2 SLAMF1 STAMBP SULT1A1 TNF TNFRSF11B TNFRSF9 TNFSF10 TNFSF11 TNFSF12 TNFSF14 VEGFA
Column: DataSheet_1.docx-1-Target; DataSheet_1.docx-2-Target; DataSheet_1.docx-3-Target
Caption: hormones appeared to be independent from the etiology of liver cirrhosis, as shown in **Supplementary Information (SI) Figure 1**  Click here for additional data file

Paper: PMC9899974
